Paper: PMC11896400
Source: Rummagene, which extracts columns of genes from supplementary tables. Genes are given as human symbols even where the study used another organism, and not in the table's order.

Column: ACEL-24-e14402-s003.xlsx-Sheet1-Supplemental_Table_1_Differentially_Expressed_Genes
Genes (204): ABCA1, ACAT2, ACLY, ACSL1, ACSL4, ACSS2, ADGRL1, AKAP13, ANKLE1, ANKRD20A1, ANXA2, APLP1, APOC1, ARGLU1, ARID1A, ASNS, AUTS2, BAZ2A, BBS9, BCL2L2-PABPN1, BRD2, CACNG8, CADM4, CBX1, CDH13, CDKN1A, CENPI, CFAP298-TCP10L, CFH, CHAC1, CHD2, CHD6, CHD9, CLIP3, COL27A1, COL2A1, COMMD3-BMI1, CSPP1, CSRP1, CTSF, CYP51A1, DHCR24, DHCR7, DHX38, DMAC2L, DNMT1, DRC4, DSP, DYNC2I1, EDEM2, EP300, EPB41L2, ERVMER34-1, FAM111B, FAM184A, FOXI2, FTL, GBE1, GOLGA8A, HHLA1, HMGCR, HMGCS1, HMGN5, HMOX1, HNRNPM, HSBP1, HSD17B12, HSDL1, HYPK, IDI1, IFT54, INHBE, INSIG1, KCNC3, KCNJ6, KCNK10, KCNN3, KIAA1217, KIF5C, KMT2E, KRI1, LCP1, LIPA, LPIN1, LSS, LUC7L2, MARVELD1, MBTPS1, MCC, MDC1, ME1, MED14, MLYCD, MSH6, MSMO1, MVD, MVK, MYH14, MYO18A, NASP, NDN, NKAPD1, NPIPA7, NQO1, NRK, NSRP1, NSUN7, NUFIP2, NVL, OPHN1, OPLAH, PCSK9, PCYT2, PDP2, PDS5B, PER1, PHLDA3, PIWIL2, PKIB, PKM, PLA2G3, PLBD2, PLEKHG4, PNMA2, PNN, POLR2J3, POU2F3, PPIG, PPP1R10, PPP1R12A, PRRT2, PRUNE2, PSAT1, PTGR3, PTP4A3, PUS7L, RAB14, RAB8A, RBM12, RBM33, RDX, RNF111, RNPEPL1, SAMD4A, SC5D, SDR42E1, SEPTIN7, SFPQ, SIN3A, SLC16A3, SLC1A3, SLC25A4, SLC38A4, SLC67A1, SLC7A5, SMC1A, SMC4, SNAP25, SON, SOX3, SPEN, SPP1, SRRM1, SRRM2, SRSF11, SSRP1, ST20-MTHFS, STARD4, STS, SUPT5H, SYNGAP1, SYTL2, TAF15, TAGLN, TCEAL2, TCEAL5, TCHH, TCHP, TERF1, TLN1, TPP1, TRIB3, TSC2, TSC22D3, TTC39B, TUBA1A, TXNIP, UBAP2L, UBE2K, UBR5, UBXN1, UHRF1, UPF2, USP40, WNK2, ZC3H4, ZDHHC11B, ZNF292, ZNF385D, ZNF423, ZNF587B, ZNF66, ZRANB2, ZRSR2
